Paper: PMC10989458
Source: Rummagene, which extracts columns of genes from supplementary tables. Genes are given as human symbols even where the study used another organism, and not in the table's order.

Column: WJCC-12-1395.nxml-Table_1-Gene_name
Genes (43): ADAMTS13, ANGPTL8, AOC3, APCS, APOB, APOE, APOM, C1R, C1S, C3, C4B, C6, C8B, C9, CAMP, CD44, CD5L, CNTN1, CRISP3, CSF1R, EBI3, ENO1, F10, F12, F7, F8, F9, FCN2, FGA, GSN, IL6, ITIH1, ITIH4, MPO, OIT3, PON1, PROC, RBP4, SELENOP, SERPINA7, SERPINC1, SHBG, VWF
